Paper: PMC6065511
Source: Rummagene, which extracts columns of genes from supplementary tables. Genes are given as human symbols even where the study used another organism, and not in the table's order.

Column: v1.xml-Table_2-Probe_Gene
Genes (5): CNFN, HDAC4, SERPINA6, TNK2, ZFTA
